Paper: PMC13802426
Gene lists read by software from the paper's tables and supplementary files (Rummagene). Names were converted to human gene symbols, whatever the organism studied; row order is not kept.

Column: v1.xml-Table_1-Primer
Genes (5): TLR2, ACTB, RPS18, B2M, IL10
